Paper: PMC7286185
Gene lists read by software from the paper's tables and supplementary files (Rummagene). Names were converted to human gene symbols, whatever the organism studied; row order is not kept.

Column: amjcaserep-21-e923928.nxml--Gene_name
Caption: As shown in **Table 1**  Overview of somatic DNA variants found in the different nodulesUnique variants in the first tumorQRICH2KIF2CMUC16Unique variants in the second tumorFCGBPRPS6KA5GOLGA6L2IGHV3-66RPTNAGRNUSP6CLTCL1PABPC3
Genes (11): AGRN USP6 RPS6KA5 GOLGA6L2 KIF2C MUC16 FCGBP RPTN QRICH2 CLTCL1 PABPC3
